Paper: PMC11194207
Source: Rummagene, which extracts columns of genes from supplementary tables. Genes are given as human symbols even where the study used another organism, and not in the table's order.

Column: 13577_2024_Article_1054.nxml-Table_1-Gene
Genes (12): DICER1, ESR1, FGFR3, HRAS, KIT, MYC, NOTCH1, PDGFRA, PTEN, RAF1, TERT, TP53

Column: 13577_2024_1054_MOESM1_ESM.docx-3-Downregulated_genes
Genes (37): BCL2, BMP7, CBLC, CCND2, CDH1, CDKN2A, CEBPA, CSF2, DDIT3, ETV1, FGF11, FGFR2, FLNC, HES5, ID4, IGFBP3, ITGB3, ITGB4, ITGB6, ITGB8, JAG2, KITLG, LAMA1, LAMA3, MFNG, NOTCH1, NOTCH3, PPP2R2C, RAC2, RIN1, SFN, SMO, VEGFA, VEGFC, WNT10A, WNT7A, ZIC2
